Paper: PMC6105030
Source: Rummagene, which extracts columns of genes from supplementary tables. Genes are given as human symbols even where the study used another organism, and not in the table's order.

Column: pgen.1007586.s009.txt--gene_name
Caption: While all MESA models performed similarly, the top genes differed across models (Fig 6, **S1 Table**)  Bonferroni significant S-PrediXcan results using gene expression prediction models from different MESA populations and summary statistics from a multiancestry GWAS of asthma.(TXT)  Click here for additional data file
Genes (34): ADORA1, ATF6B, BCL6, BLOC1S1, C2, CASC3, CCR7, CDK12, CLIC1, FBXL20, FBXO46, FNIP1, H2BC12, HLA-DQB1, IRF1, LASP1, MED24, MSL1, MYL6B, NDFIP1, NEMP1, PBX2, PGAP3, PRRC2A, RNF5, RPS26, SBNO1, SLC22A4, SLC22A5, STARD3, TAP2, TRIM38, TUBB, ZNF652
